Paper: PMC9153162
Source: Rummagene, which extracts columns of genes from supplementary tables. Genes are given as human symbols even where the study used another organism, and not in the table's order.

Column: 12967_2022_3436_MOESM2_ESM.docx-3-Table_S4_mTOR_pathway_genes_with_mutation_data_available_for_analysis_in_TMB_and_immunotherapy_study_from_MSKCC_as_discovery
Caption: We conducted a two-stage analysis (Additional file **2**)  Additional file 2: Table S1. Patients and studies included for discovery and validation. Table S2. Demographics of patients in discovery stage. Table S3. Demographics of patients in validation stage. Table S4. mTOR pathway genes with mutation data available for analysis in TMB and immunotherapy study from MSKCC as discovery. Table S5. Frequency of DNA damage pathway genes mutation in the comparison of mTOR pathway wild-type versus mutant-type patients using sequencing data of 1661 cancer patients from MSKCC immunotherapy study. Table S6. Frequency of DNA damage pathway genes mutation in the comparison of mTOR pathway wild-type versus mutant-type patients using sequencing data of 10182 cancer patients from TCGA. Table S7. Pathway enriched in the comparison of mutant-type versus wild-type patients for the 8-gene signature involved in mTOR pathway in TCGA cancer tissues. Table S8. Pathway enriched in the comparison of mutant-type versus wild-type patients for the 8-gene signature involved in mTOR pathway in IMvigor210 study
Genes (23): PIK3R1 PIK3CA PIK3R2 RICTOR PIK3C3 IRS2 FGFR3 TSC2 RPTOR FGFR4 PTPN11 FGF19 IRS1 FGF4 FGFR1 MTOR RAC1 FGFR2 PIK3CB FGF3 AKT2 AKT1 TSC1
